Gene lists read by software from the paper's tables and supplementary files (Rummagene). Names were converted to human gene symbols, whatever the organism studied; row order is not kept.

Genes (8): C6, C4A, C5, C12orf57, C9, C3, C7, C2
Column: 12906_2025_4961_MOESM1_ESM.docx-2-C1

Paper: PMC12147286
